Gene lists read by software from the paper's tables and supplementary files (Rummagene). Names were converted to human gene symbols, whatever the organism studied; row order is not kept.

Genes (6): CDA, DDX24, IL17RA, LBH, MARCKS, TOMM20
Column: ao5c06877.nxml-1-id

Genes (7): CDA, DDX24, GAPDH, IL17RA, LBH, MARCKS, TOMM20
Column: ao5c06877_si_002.xls-S1-Table_S1_Primers_sequence_for_qRT-PCR_analysis

Genes (758): AAK1, ABCF1, ABHD17A, ABHD5, ABTB1, ACAP1, ACSL1, ACTB, ACTN1, ACTR3, ADA2, ADAM28, ADGRG3, ADM, AFF3, AHNAK, AIF1, AIM2, ALDH2, ALOX5, ALOX5AP, ALPK1, ANP32A, ANXA1, ANXA2, ANXA5, AOAH, AP1S2, AP2S1, APLP2, APOBEC3A, APOBEC3G, APRT, AQP9, ARGLU1, ARHGAP24, ARL4C, ARPC1B, ARPC3, ARPC5, ARRB2, ASAH1, ASAP1, ATF3, ATG16L2, ATG3, ATP1B1, ATP5IF1, ATP5MC2, ATP6V0B, ATP6V1A, B4GALT5, BACH1, BANK1, BASP1, BCL11A, BCL11B, BCL2A1, BCL6, BEST1, BID, BIRC3, BNIP3L, BRD2, BRI3, BST1, BTF3, BTG1, C12orf57, C1orf162, C1orf54, C5AR1, C9orf72, CALHM6, CALR, CAP1, CCDC50, CCDC88A, CCL3, CCL3L1, CCL4, CCL4L2, CCL5, CCND2, CCNL1, CCPG1, CCSER2, CD14, CD160, CD163, CD1C, CD2, CD22, CD24, CD247, CD302, CD36, CD37, CD3D, CD3E, CD3G, CD40, CD46, CD48, CD52, CD55, CD6, CD68, CD69, CD7, CD74, CD79A, CD79B, CD81, CD83, CD86, CD8A, CD93, CD96, CD99, CDA, CEBPB, CEBPD, CFD, CFP, CIITA, CKAP4, CKLF, CLEC10A, CLEC12A, CLEC2D, CLEC4E, CLEC7A, CLEC9A, CMC1, CMTM2, CMTM6, COBLL1, COTL1, COX7C, COXFA4L3, CPD, CPNE3, CPPED1, CPVL, CREB5, CRIP1, CSF1R, CSF2RA, CSF2RB, CSF3R, CST3, CST7, CSTA, CTBS, CTSB, CTSH, CTSS, CTSW, CTSZ, CXCL1, CXCL2, CXCL8, CXCR1, CXCR2, CYB5R4, CYBA, CYBB, CYCS, CYP4F3, CYSTM1, DAPP1, DDIT4, DDX24, DDX60L, DMXL2, DNASE1L3, DOK3, DPYSL2, DUSP1, DUSP2, DYNLL1, DYSF, EDF1, EEF1A1, EEF1B2, EEF2, EFHD2, EGLN1, EIF3E, EIF3F, EIF3G, EIF3H, EIF3K, EIF4A2, EIF5B, EMB, EPB41L3, EREG, ERP29, ETS1, ETS2, EVI2B, EVL, EZR, FAM8A1, FAU, FBXL5, FCER1A, FCER1G, FCGR2A, FCGR3A, FCGR3B, FCGRT, FCN1, FCRL1, FCRL2, FFAR2, FGD2, FGD4, FGL2, FGR, FKBP1A, FNBP4, FNIP2, FOS, FOXO3, FPR1, FPR2, FTH1, FTL, FXYD5, FYB1, FYN, G0S2, GADD45B, GBP5, GCA, GDI2, GIMAP4, GIMAP7, GLS, GLUL, GMFG, GNB4, GNLY, GPR174, GPRIN3, GPSM3, GPX4, GRK3, GRN, GSN, GSTP1, GYPC, GZMA, GZMB, GZMK, GZMM, H2AX, H3-3A, H3-3B, H4C3, HBEGF, HCAR2, HCK, HCLS1, HCST, HEXIM1, HINT1, HLA-DMA, HLA-DMB, HLA-DPA1, HLA-DPB1, HLA-DQA1, HLA-DQA2, HLA-DQB1, HLA-DRA, HLA-DRB1, HLA-DRB5, HNRNPA1, HNRNPAB, HNRNPDL, HOPX, HSD17B11, HSDL2, HSP90B1, HSPB1, ID2, IER3, IFI30, IFITM2, IFITM3, IFNG, IFNGR1, IFNGR2, IFRD1, IGF2R, IGSF6, IKBIP, IKZF3, IL13RA1, IL17RA, IL1B, IL1R2, IL1RN, IL2RB, IL32, IL6R, IL7R, INPP4B, INTS6, IQGAP1, IRAK3, IRF8, IRS2, ITGA4, ITGAL, ITGAX, ITGB1, ITGB2, ITK, ITM2A, ITM2B, IVNS1ABP, JAML, JCHAIN, JUN, KCNJ15, KCTD12, KDM6B, KLF4, KLRB1, KLRC2, KLRD1, KLRF1, KLRG1, KMT2A, KTN1, LAMP2, LAP3, LAPTM5, LBH, LBR, LCK, LCP1, LCP2, LDHA, LDHB, LEPROTL1, LGALS1, LGALS2, LGALS3, LGALS9, LGMN, LILRB2, LILRB3, LIPA, LITAF, LRP1, LRRFIP1, LRRK2, LSMEM1, LST1, LTB, LUC7L3, LY96, LYN, LYST, LYZ, MACROH2A1, MAF, MAFB, MAP3K2, MAPK14, MARCKS, MBNL1, MBOAT7, MEF2C, MEGF9, MFSD1, MGAM, MLLT6, MME, MMP25, MMP9, MNDA, MPEG1, MS4A1, MS4A6A, MS4A7, MSRB1, MT-ATP6, MT-CO1, MT-CO2, MT-CO3, MT-CYB, MT-ND3, MT-ND4, MT-ND5, MTDH, MX2, MXD1, MYBL1, MYD88, MYL6, MYO1F, MZT2B, NABP1, NACA, NAMPT, NAP1L1, NAP1L4, NCF1, NCF2, NCF4, NCOA4, NCOR2, NDEL1, NDUFB2, NDUFS5, NEU1, NFIL3, NFKBIA, NFKBID, NIBAN1, NIBAN3, NKG7, NKTR, NOP10, NOP53, NOP56, NOP58, NPC2, NPM1, NR4A1, NRBF2, NUCKS1, NUCLEOLIN, NUMB, NUP214, OAZ1, ODF2L, OFD1, OGFRL1, OPTN, OSBPL8, OSM, OST4, P2RY13, PA2G4, PAK1, PARP8, PAX5, PCM1, PDIA3, PEBP1, PECAM1, PELI1, PFDN5, PGD, PHACTR1, PHF20L1, PICALM, PIK3IP1, PIK3R1, PIP4P2, PLAAT4, PLAC8, PLAUR, PLEK, PLEKHO1, PLSCR1, PLXDC2, PLXNC1, POLR1D, POLR2A, POU2AF1, POU2F2, PPDPF, PPIA, PPIF, PPP1R18, PPP2R5C, PPT1, PREX1, PRF1, PRKCH, PROK2, PRP4K, PSAP, PSME2, PTEN, PTGS2, PTMA, PTPN22, PTPN4, PTPN7, PTPRC, PTPRE, PYCARD, PYGL, PYHIN1, QKI, QPCT, R3HDM4, RAB31, RAB32, RAC1, RACK1, RALGPS2, RAN, RASGRP1, RASSF2, RASSF3, RBM47, RBMX, RCAN3, REL, RESF1, RFLNB, RGS1, RGS10, RGS18, RGS2, RIPOR2, RNASE6, RNASET2, RNF130, RNF141, RNF149, RNF213, RNF24, RORA, RPL10, RPL10A, RPL11, RPL12, RPL13, RPL13A, RPL14, RPL15, RPL17, RPL18, RPL18A, RPL19, RPL21, RPL22, RPL22L1, RPL23, RPL23A, RPL24, RPL26, RPL27, RPL27A, RPL28, RPL29, RPL3, RPL30, RPL31, RPL32, RPL34, RPL35, RPL35A, RPL36, RPL36A, RPL36AL, RPL37, RPL37A, RPL38, RPL39, RPL4, RPL41, RPL5, RPL6, RPL7, RPL7A, RPL8, RPL9, RPLP0, RPLP1, RPLP2, RPS10, RPS11, RPS12, RPS13, RPS14, RPS15, RPS15A, RPS16, RPS17, RPS18, RPS19, RPS2, RPS20, RPS21, RPS23, RPS24, RPS25, RPS27, RPS27A, RPS28, RPS29, RPS3, RPS3A, RPS4X, RPS4Y1, RPS5, RPS6, RPS7, RPS8, RPS9, RPSA, RSRC2, RTN3, RTN4, RUBCNL, RUNX3, S100A10, S100A11, S100A12, S100A4, S100A6, S100A8, S100A9, SAMD3, SAMHD1, SAP18, SAT1, SCIMP, SDCBP, SELENOW, SELL, SERBP1, SERPINA1, SERPINB1, SET, SF3B2, SGK1, SH2D1A, SHTN1, SIRAL2, SKAP1, SKAP2, SLC16A3, SLC25A37, SLC25A6, SLC2A3, SLC38A1, SLC40A1, SLC6A6, SLC8A1, SLFN12L, SLFN5, SMCHD1, SMIM14, SNRPD2, SNX10, SNX2, SNX3, SOCS1, SOD1, SOD2, SON, SORL1, SOX4, SPI1, SPIB, SPN, SPOCK2, SRGN, SRSF7, SSR2, SSR4, STEAP4, STK17A, STX7, SWAP70, SYK, SYNE2, SYNGR2, SYNRG, SYTL3, TAF1D, TALDO1, TBCA, TC2N, TCF4, TCF7, TET2, TGFBI, THEMIS, THOC2, THUMPD1, TIMP1, TIMP2, TKT, TLE3, TLE5, TLR4, TMCC3, TMEM154, TMSB10, TNF, TNFAIP2, TNFAIP6, TNFRSF13C, TNFSF13B, TOMM20, TOMM7, TPP1, TRAT1, TREM1, TRIB1, TSEN34, TSPYL2, TTC14, TTC3, TUBA4A, TUBB4B, TUT4, TXK, TXN, TYMP, TYROBP, UBA52, UBE2D1, UBE2R2, UBXN1, UQCRB, UQCRH, URI1, USP10, USP15, VAMP8, VASP, VCAN, VEGFA, VIM, VMP1, VNN2, VPREB3, VPS13C, VSIR, WARS1, WDFY3, WDFY4, WSB1, XCL1, XCL2, XPO6, YBX1, YBX3, YPEL3, ZDHHC18, ZEB2, ZFP36L2, ZNF644
Column: ao5c06877_si_002.xls-S2-Unnamed_6

Paper: PMC12489636
